Paper: PMC11514220
Source: Rummagene, which extracts columns of genes from supplementary tables. Genes are given as human symbols even where the study used another organism, and not in the table's order.

Column: 41419_2024_7172_MOESM2_ESM.pdf-1-Unnamed_3
Genes (5): ALDH1A3, GAPDH, NUMB, RAB4A, SOX2
